Paper: PMC7516333
Gene lists read by software from the paper's tables and supplementary files (Rummagene). Names were converted to human gene symbols, whatever the organism studied; row order is not kept.

Column: CDR-16-220.nxml--Unnamed_0
Caption: **1**  Common genetic locus associated with risk of type 2 diabetesNOTCH2BCL11ATHADAIGF2BP2PPARgADAMTS9WFS1CDKAL1VEGFAJAZF1SLC30A8CDKNA/2BHHEXCDC123TCF7L2KCNJ11INSDCDTSPAN8FTO
Genes (18): ADAMTS9, BCL11A, CDC123, CDKAL1, DCD, FTO, HHEX, IGF2BP2, INS, JAZF1, KCNJ11, NOTCH2, SLC30A8, TCF7L2, THADA, TSPAN8, VEGFA, WFS1
